Paper: PMC3669306
Gene lists read by software from the paper's tables and supplementary files (Rummagene). Names were converted to human gene symbols, whatever the organism studied; row order is not kept.

Column: pone.0064571.s021.xlsx-Table_S14-Table_S14_Homozygous_Variant_Effects
Caption: their isoforms affected by a high impact variant yielded a list of 41 genes (**Table S14**)  Homozygous Variant Effects. List of the protein-coding genes for which all known isoforms are affected by a homozygous high-impact SNP, indel or structural variant in at least one quartet member.(XLSX)  Click here for additional data file
Genes (36): OR52B4, LCE1D, OR1B1, ZNF512B, OR2B11, MYO15B, USP29, LIN37, LCE1E, HLA-DRB1, OR5K4, DSC3, HLA-DRB5, OR7G3, UGT2B10, TAS2R46, OR2L8, KRT24, HRNR, ZNF778, PTCHD3, OR5AR1, OR2T4, PIGN, NLRP8, RSPO1, SPINK14, DCANP1, SLC46A1, RHD, OR4C16, UBE2NL, PRR21, GLT6D1, OR10X1, OR4X1
